Paper: PMC7238133
Gene lists read by software from the paper's tables and supplementary files (Rummagene). Names were converted to human gene symbols, whatever the organism studied; row order is not kept.

Column: pharmaceutics-12-00311.nxml--PLGA_MS
Caption: MS were prepared by using a double emulsion solvent evaporation method under different conditions (**Table 1**)  Preparation conditions of porous poly(lactic-co-glycolic acid) (PLGA) microspheres (MS) and pore-closed PLGA MSPorous PLGA MSF2F3F4F5F6Pore-closed PLGA MSF8F9
Genes (6): ATP5PF, F2, F3, F5, F8, F9
